Paper: PMC12553581
Gene lists read by software from the paper's tables and supplementary files (Rummagene). Names were converted to human gene symbols, whatever the organism studied; row order is not kept.

Column: 10103_2025_Article_4702.nxml-Table_1-gene
Genes (9): CXCL10, DCT, MSR1, TYR, TYRP1, GAPDH, PPARD, IL6, DHX9

Column: 10103_2025_Article_4702.nxml-Table_2-Antibodies
Genes (6): DHX9, NLRP3, BCL2, TRIB3, TNF, GAPDH
